Paper: PMC6161441
Source: Rummagene, which extracts columns of genes from supplementary tables. Genes are given as human symbols even where the study used another organism, and not in the table's order.

Column: 12888_2018_Article_1900.nxml--Cytokine
Caption: between no depression (N = 39) and raised levels of several cytokines, see Table **5**  Correlation between cytokines and No depression (p-level > 0.01 excluded)IL-2bFGFIL-1raIL-1bIL-5IL-12IL-6TNF-aIL-7IL-10G-CSFINF-gIL-4IL-8
Genes (8): IL10, IL1RN, IL2, IL4, IL5, IL6, IL7, TNF
